Source: Rummagene, which extracts columns of genes from supplementary tables. Genes are given as human symbols even where the study used another organism, and not in the table's order.

Genes (17): AGPAT5 ATP11B ATP5MJ CDC25B COIL CTSO ECPAS EIF2AK2 IMPA1 MAP4K5 MSI2 ODC1 PIBF1 PITPNB POLB TBC1D5 ZPR1
Column: 41588_2024_2019_MOESM4_ESM.xlsx-Supplementary_Table_7-Unnamed_1

Genes (337): ACADM ACAP2 ACIN1 ACP5 ADAM17 ADAM28 ADD3 ADK AFF1 AFF3 AGPAT5 ANAPC16 ANKRD44 ANP32B ANTKMT ANXA11 AP2B1 ARAP1 ARHGAP24 ARHGEF3 ARHGEF7 ARID5B ARL4A ATF4 ATF7IP ATM ATOSA ATP2B1 BANK1 BCAT2 BCL11A BCL2A1 BCL2L11 BLK BLOC1S2 BTG1 C1GALT1 CABIN1 CALM1 CAPG CARD11 CARD8 CASP8 CBLB CBX3 CCDC12 CCM2 CCND3 CCT5 CD40 CD53 CD72 CD74 CD81 CD82 CD86 CDC42SE2 CDIP1 CDK14 CEMIP2 CEP85L CEPT1 CFLAR CHD9 CIRBP CNPY3 CNTNAP2 COA1 COBLL1 COL19A1 COQ4 COX20 CSGALNACT1 CUTA CYB561A3 CYRIB DAD1 DARS1 DECR1 DENND2D DGKA DOCK10 DOCK8 DOK3 DRAM2 DUSP22 E2F5 EBAG9 EIF1 EIF5A ELF1 ELOVL5 EMP3 ENTPD1 EPC1 ERC1 ERCC1 ERP29 EXOC6 EZR FADS3 FAM117A FCMR FCRL3 FDX1 FGR FNDC3A FUT8 GM2A GNB5 GOLGA2 GOLGA8A GPR108 GUK1 HCFC1R1 HDAC9 HERC4 HHEX HMCES HNRNPA2B1 HNRNPF IFT25 IFT57 IKZF1 INF2 IRF5 ISG20 ITGB1 ITPK1 JMJD1C KAT6A KDM4B KLF13 KLF2 LAMTOR4 LAPTM5 LAT2 LHPP LIMS1 LIMS2 LPP LPXN LRRFIP1 LST1 LTB LUC7L LYPLAL1 LYSMD2 MACF1 MAP3K8 MARF1 MAX MBNL1 MCFD2 MCM7 MDM4 MEF2C MGAT1 MICU2 MIER1 MKRN2 MPPE1 MRPL40 MRPL44 MS4A1 MTIF3 MTMR4 MTSS1 MXI1 MYO1C MYO1G MZB1 MZT2B NAGPA NAP1L4 NCK2 NCOA7 NDUFAF3 NEIL1 NEK6 NFATC1 NFE2L2 NLRC5 NOC4L NOTCH2 NPM1 NR3C1 NR4A1 NT5C3A NUMA1 OAZ1 OSBPL9 PALM2AKAP2 PARP8 PARVB PARVG PAX5 PCED1B PFDN5 PHF20 PHF3 PHKB PHTF2 PIGC PIK3AP1 PIK3CG PKIG PKM PLAC8 PLEKHA1 PLEKHA2 PLPP5 PNOC POLE4 PPM1K PPP1R18 PPP2R5C PSAP PSMC6 PTMA PTP4A2 PTPN18 PTPRC RAB2A RABGAP1L RACK1 RALGPS2 RAPGEF1 RARA RASA3 RASGRP2 RASSF1 RASSF2 RBM39 RCSD1 RER1 RFC2 RFTN1 RFX3 RGS19 RINL RIPK1 RIPOR2 RNASET2 RNF44 RNH1 RP9 RPL14 RPL22L1 RPL38 RPL5 RPS24 RPS3 RPS3A RPS6KA1 RPS8 RPS9 RSRC2 RUBCN SECISBP2 SEMA4B SEMA4D SEPTIN2 SEPTIN9 SETBP1 SH2B2 SH3BP2 SH3TC1 SHISA5 SHMT2 SIGIRR SINHCAF SIPA1 SIPA1L1 SIPA1L3 SIT1 SLC38A1 SMAD2 SMAP2 SMARCA2 SMDT1 SNN SNRK SNRPA1 SNX22 SP100 SP110 SRCAP SRRM1 SRSF5 ST6GAL1 STK4 SUB1 SUSD3 SYK TANK TBC1D10C TBCB TCF4 TCL1A TCP11L2 TEX264 TFEB THOC7 THRAP3 TMEM59 TNFAIP8 TNIP2 TOR3A TPT1 TRA2B TXNRD1 UBA52 UBE2J1 UBTF UQCRH VNN2 VOPP1 VPS37B WDR37 WIPF1 WSB1 YBX1 YIF1B YWHAZ ZBTB38 ZBTB7A ZCCHC7 ZDHHC12 ZEB2 ZFAND1 ZNF217 ZNF331 ZNF638 ZNF787 ZNF821 ZNF860
Column: 41588_2024_2019_MOESM4_ESM.xlsx-Supplementary_Table_8-Unnamed_1

Genes (48): ACP5 ACYP2 ATP5MK BCL2A1 BRD9 BTN2A1 BTN3A1 BTN3A2 BTN3A3 CCND3 CD83 CHI3L2 CLEC2D CSGALNACT1 DIDO1 EEF1D EPSTI1 GOLGA8A GOLGA8B HACD4 HSBP1 HSD17B11 IRF5 ISG20 ITGB2 ITM2C LCMT1 LY6E MCTP2 MPPE1 MZT2A NAGK NDUFA12 NDUFAF8 NDUFS5 NGDN ORMDL3 PPIG PRKCD PSMB9 RBIS SIRAL2 SMAGP SNRPB2 ST6GAL1 XBP1 YKT6 ZNG1A
Column: 41588_2024_2019_MOESM4_ESM.xlsx-Supplementary_Table_9-Unnamed_2

Genes (11): ANKRD36B ANKRD36C ASB3 HNRNPLL LIMS1 LNPK PKHD1L1 RNF146 SRSF7 TMEM258 ZNF337
Column: 41588_2024_2019_MOESM4_ESM.xlsx-Supplementary_Table_10-Supplementary_Table_10_Colocalization_events_between_cis-eQTL_and_trans-sQTL_H4_0_75_H4_was_obtained_by_COLOC

Genes (12): CINP CTU1 DCP1B DPM1 DRAM2 IFIT2 PPP1R35 PTPRC RTL6 SLX4 SNRNP25 TPP2
Column: 41588_2024_2019_MOESM4_ESM.xlsx-Supplementary_Table_10-Unnamed_1

Genes (498): ABCC4 ABI1 ABITRAM ABRACL ABRAXAS2 ABTB1 ACADSB ACBD3 ADD1 ADIPOR2 AFF1 AFF3 AKAP9 AKIP1 AKR1A1 ALDH18A1 ANAPC16 ANGEL2 ANKRD27 ANKRD36 ANKRD52 ANO10 ANXA4 AP2B1 AP2M1 AP3S1 APPL1 ARAP1 ARHGAP15 ARHGAP9 ARHGEF3 ARID5B ARRB2 ATG16L2 ATM ATP5MC3 ATP6V1F ATXN2L ATXN3 AXIN1 BANF1 BCAS3 BCL2A1 BCL2L11 BRD3 BRD3OS BST2 BTRC C1orf216 CALHM2 CAPN10 CAPN12 CAPZA1 CARS1 CASP8 CBL CBR1 CBX5 CCDC25 CCDC6 CCDC61 CCDC92 CCND3 CCT4 CCT7 CD247 CD40 CD6 CD83 CDC16 CDC27 CDC42 CDC42SE2 CDK5RAP1 CDK6 CDKAL1 CDKN1B CEBPZOS CELF1 CEP120 CEP20 CHD9 CLEC2D CLIC3 CLK4 CLOCK CMC1 CMTM7 CNOT6L CNTRL COMMD6 CPSF4 CPSF7 CRBN CROCC CTSB CTSW CXCR4 CYB561D1 CYB5R3 CYRIB DAP3 DCAF5 DDX17 DDX42 DHRS7B DHX30 DLST DNAJC14 DNAJC27 DNM2 DOK2 DTNBP1 DTWD1 DTYMK DYNLL2 E2F3 EEA1 EIF1AD EIF3H EIF4A2 EIF4E2 EIF4H ELF1 ELMO2 EMC10 EML3 ERCC2 EXD2 FAM193B FAM222B FASTKD1 FBXL5 FBXO6 FBXO7 FBXW8 FCRL3 FECH FHL3 FLAD1 FMNL1 FRYL FUBP3 GABPB1 GADD45G GALK2 GATAD2A GCNT1 GGCX GK5 GLIPR2 GLMP GNAS GNL3 GNPTAB GPAA1 GPATCH2 GPR108 GRHPR GRK6 GRPEL1 GSDMD GSTM2 GTF2B GTF2I GTF3C5 HACD3 HAUS1 HAX1 HCFC1R1 HDAC3 HDGF HDLBP HEMK1 HIC2 HIF1A HIF1AN HINFP HMG20A HMG20B HMGN1 HMGXB4 HNRNPL HSD17B11 HSDL2 HSP90B1 HSPA4 HSPA8 IFNGR2 IKBKE IKZF1 IL12RB1 IL32 ILK INPP5B INPP5D INTS6 IQCE IRF5 ITGA4 ITPA JADE2 JMJD1C JOSD2 KANSL1 KATNIP KDM4B KDM5A KHNYN KIAA1191 KIDINS220 KLHL18 KLRG1 LAMTOR4 LCOR LEPROTL1 LGALS3 LMAN2L LMF2 LPCAT3 LPP LSM12 LSM5 LSP1 LTAP1 LY6E M6PR MAEA MAN2C1 MAP3K12 MAP7D1 MARCHF7 MARF1 MAX MFN2 MICAL1 MIEF1 MLEC MORC3 MPRIP MRPL33 MRPL42 MRPS18C MRPS23 MRTFB MTA2 MTERF4 MTHFD1 MTIF3 MTRES1 MXD1 MXD4 MXI1 MYLIP MYNN MYO19 MYPOP NABP2 NAP1L4 NARS1 NASP NBEAL2 NCOR2 NDE1 NDEL1 NDUFA6 NDUFAF7 NECAP2 NEK4 NFATC2 NFE2L1 NINJ2 NKTR NPAT NPC1 NR1H2 NSUN5 NT5C2 NUP98 OCIAD2 OGA OGFOD1 OPA1 ORAI2 ORMDL3 OTUD4 PAN3 PARP1 PAXX PBX3 PCGF1 PCID2 PDLIM1 PEX5 PGAP6 PHC3 PIDD1 PIGT PIK3CG PIK3IP1 PIN1 PIP4K2A PIP4K2C PKN2 POC5 POLL POLR2B POLR2G POLR2J PPP2R5B PPP2R5C PRADC1 PRDX5 PRIM1 PRMT5 PRRC2B PSMC4 PTP4A3 PTPRC PTRH2 PUS10 QTMAN R3HCC1 R3HCC1L RAB29 RAB2A RAB3GAP1 RALGPS2 RANGRF RBM38 RBM4B RCCD1 RCOR3 RELL1 RER1 RFC2 RHEB RHOT2 RNASEH2B RNF114 RNF170 RNF185 ROGDI RPIA RPN1 RPS6KB1 RPS6KC1 RREB1 RRM2B RSPRY1 RTF1 RTN4 RUNX1 RUSC1 SAMD9L SAT2 SBNO1 SCAMP3 SDR39U1 SEC13 SEC23B SEC24B SEL1L SELENOM SENP2 SEPTIN9 SERINC1 SERPINB9 SETX SF1 SGSH SH2D2A SHMT2 SIN3A SIPA1 SIT1 SKIC3 SLC17A9 SLC20A2 SLC25A37 SLC25A39 SLC2A6 SLC30A5 SLC38A9 SLC39A8 SLC67A2 SLC68A1 SMAGP SMIM19 SNX1 SPCS2 SPIN1 SPRYD7 SRD5A3 SRRM2 SRSF3 SRSF5 SS18 SSH2 ST3GAL4 STAT6 STK38 STK40 STMP1 STN1 STYXL1 SUN2 SUPT7L SURF1 SYNGR1 TAB1 TADA3 TAF12 TASOR TBC1D14 TBCK TCHP TCP1 TENT5C TFDP1 THAP7 THRAP3 TIMMDC1 TKFC TMEM131 TMEM147 TMEM150A TMEM161B TMEM179B TMEM43 TMEM79 TMEM9B TMUB2 TNIP1 TOP3B TPCN2 TRAPPC2L TRIM66 TRMT61A TSC22D4 TSEN15 TSPAN32 TTC39C TUBD1 TXK TXNL4B TYK2 TYW1B UBE2H UBE2L3 UBTF UIMC1 UPF3A UQCC3 USP14 USP16 USP32 USP33 USP46 USP8 UTP4 VAC14 VAPB VCP VDAC3 VIRMA VMP1 VPS26C VSIR VTI1A WBP4 WDR53 WIPF2 WRAP73 WSB1 WWP2 XRN1 YPEL3 ZBTB20 ZBTB25 ZBTB37 ZC3H18 ZEB2 ZFAND6 ZNF121 ZNF146 ZNF226 ZNF266 ZNF354B ZNF506 ZNF566 ZNF575 ZNF688 ZNF787 ZNF92 ZPR1 ZSCAN21 ZSWIM7
Column: 41588_2024_2019_MOESM4_ESM.xlsx-Supplementary_Table_11-Supplementary_Table_11_Colocalization_results_of_20_traits_per_cell_type_H4_0_75_H4_was_obtained_by_COLOC

Genes (2133): AAMP AARS2 AASDH AATF ABCC4 ABCC5 ABCD4 ABCG1 ABHD13 ABHD18 ABHD3 ABHD4 ABI1 ABRACL ABT1 ACAA1 ACADS ACADSB ACAP2 ACAT2 ACER3 ACO1 ACOT13 ACP1 ACP2 ACP5 ACSL3 ACSL5 ACTR1B ACTR3B ACTR3C ACYP1 ACYP2 ADA2 ADAM17 ADAM8 ADARB1 ADCK5 ADCY7 ADD3 ADH5 ADI1 ADIPOR1 ADISSP ADPGK ADPRM ADSS2 AFF1 AFF3 AFF4 AFG1L AGA AGK AGL AGO2 AGO4 AGPAT1 AGPAT4 AGTRAP AHI1 AIDA AIF1 AIP AK3 AKAP11 AKAP13 AKAP7 AKAP9 AKIP1 AKR1A1 AKR1B1 ALDH18A1 ALDH9A1 ALG1 ALG6 ALKBH3 ALKBH7 ALKBH8 ALOX5AP ANAPC1 ANAPC13 ANAPC16 ANGEL2 ANK3 ANKRD13D ANKRD27 ANKRD28 ANKRD36 ANKRD44 ANO6 ANP32A ANTKMT ANXA1 ANXA11 ANXA4 ANXA5 AOAH AOPEP AP1B1 AP1G2 AP2S1 AP3B1 AP3S1 AP4E1 APBA3 APBB1IP APIP APOL1 AQR ARAP1 AREG ARHGAP12 ARHGAP15 ARHGDIB ARHGEF19 ARHGEF2 ARHGEF3 ARHGEF7 ARID2 ARID3B ARID5B ARIH2 ARL14EP ARL16 ARL5B ARL6IP4 ARMC1 ARMH3 ARRB2 ASAH1 ASB3 ASCC1 ASH1L ASPH ASTE1 ASXL1 ASXL2 ATAD1 ATAD3A ATE1 ATF1 ATF4 ATF5 ATG10 ATG101 ATG14 ATG16L2 ATG5 ATG7 ATM ATP13A2 ATP1A1 ATP23 ATP5F1C ATP5IF1 ATP5MC1 ATP5MC3 ATP5MJ ATP5MK ATP5PD ATP5PF ATP6V0A2 ATP6V0B ATP6V0E1 ATP6V0E2 ATP6V1D ATP8A1 ATP8B2 ATXN2L ATXN3 AVL9 AXIN1 B3GNT2 B4GALT4 B4GALT7 BACH1 BACH2 BAG5 BAK1 BANF1 BAZ2B BBLN BBS2 BCAS2 BCAS3 BCAS4 BCCIP BCL2A1 BCL2L11 BCL2L13 BCL6 BCL7C BCS1L BET1L BID BIN1 BIN2 BLVRA BLVRB BLZF1 BNIP2 BOLA1 BORCS5 BPGM BRAT1 BRD2 BRD3 BRD3OS BRD7 BRD8 BRD9 BRK1 BRPF3 BRWD1 BST2 BTG1 BTG3 BTN2A1 BTN3A1 BTN3A2 BTN3A3 BUB3 BUD13 BZW1 C10orf143 C11orf21 C11orf24 C11orf58 C12orf42 C12orf75 C14orf93 C15orf40 C16orf86 C19orf12 C1GALT1 C1orf159 C1orf162 C1orf174 C1orf216 C21orf91 C2orf68 C2orf76 C3orf38 C4orf33 C5orf15 C6orf62 C6orf89 C8orf82 C9orf78 CAAP1 CALM1 CALM3 CAMK4 CAMKK2 CAMLG CANX CAP1 CAPG CAPN12 CAPN2 CAPN7 CARD11 CARD16 CARD8 CARHSP1 CARMIL2 CARS2 CASP3 CASP6 CASP7 CASP8 CAST CAT CBL CBLB CBR1 CCAR1 CCDC102A CCDC117 CCDC12 CCDC137 CCDC167 CCDC25 CCDC28A CCDC32 CCDC50 CCDC66 CCDC69 CCDC7 CCDC82 CCDC90B CCDC91 CCL28 CCL4 CCL5 CCND3 CCNG1 CCNG2 CCNL1 CCNT1 CCT5 CCT8 CD164 CD247 CD300A CD37 CD40 CD48 CD53 CD55 CD59 CD6 CD81 CD82 CD83 CD96 CDC123 CDC16 CDC25B CDC26 CDC27 CDC42 CDC42SE1 CDC42SE2 CDCA4 CDCA7L CDIP1 CDK2AP1 CDK4 CDK5RAP1 CDK5RAP2 CDKN1A CDV3 CEBPG CEBPZOS CELF1 CELF2 CENPK CENPQ CEP20 CEP57 CEP63 CEP85L CEP97 CFAP97 CFL1 CHAMP1 CHCHD10 CHCHD2 CHCHD5 CHCHD6 CHD6 CHD9 CHFR CHI3L2 CHIC2 CHLSN CHRNB1 CHST12 CIAO1 CIAO2B CIB1 CIITA CINP CISD1 CISD2 CKAP2 CKS1B CLASP1 CLEC2B CLEC2D CLIC3 CLIP4 CLK4 CLPX CLUH CLYBL CMC1 CMTM3 CMTM7 CMTR1 CMTR2 CNBP CNDP2 CNOT1 CNOT10 CNOT6L COA1 COA3 COA6 COG2 COG4 COG6 COIL COL18A1 COMMD1 COMMD10 COMMD8 COMT COMTD1 COPG2 COPS3 COPS6 COQ10A COQ9 CORO1B COX6C COX7A2L CPNE3 CPPED1 CPQ CPSF2 CPSF4 CPTP CRACR2A CRADD CREB1 CREM CRIP2 CRLF3 CROCC CRYZ CSGALNACT1 CSRP1 CST7 CSTB CTNNB1 CTNNBL1 CTSA CTSB CTSF CTSH CTSW CTU1 CUEDC2 CUL2 CUL4A CUTA CWC27 CWF19L2 CYB5A CYFIP2 CYP20A1 CYRIA CYRIB CYSTM1 DAD1 DAP3 DARS1 DBI DCAF12 DCAF16 DCP1B DCP2 DCTD DCTN4 DCTN5 DCUN1D4 DDB2 DDI2 DDOST DDX41 DDX42 DDX55 DDX59 DDX60L DECR1 DEK DENND10 DENND1A DENND1B DENND1C DENND3 DENND4A DENND4C DENR DGCR6L DGUOK DHCR7 DHRS1 DHRS4 DHRS7 DHX32 DHX58 DHX9 DIDO1 DIMT1 DIP2A DIS3L DMAC1 DMAC2L DNAJB6 DNAJB9 DNAJC10 DNAJC15 DNAJC17 DNM1L DNM2 DNMT1 DNTTIP1 DOCK10 DOCK8 DOHH DOP1A DPH2 DPH3 DPM1 DPM2 DPY30 DRAM2 DRC9 DROSHA DTNBP1 DTYMK DUS3L DUSP1 DUSP11 DUT DYNC1H1 DYNLL1 DYNLL2 DYNLT1 DZIP3 EAF1 EAF2 EBAG9 EBPL ECD ECHDC2 EDEM3 EEA1 EEF1D EFR3A EHBP1L1 EI24 EIF1AD EIF2A EIF2AK2 EIF2AK4 EIF2D EIF3C EIF3E EIF3M EIF4E2 EIF4EBP1 EIF4G2 EIF4G3 EIF5 EIF5B EIF6 EIPR1 ELF1 ELMO1 ELMO2 ELOC ELOF1 ELOVL5 ELP2 EMB EMC2 EML3 EMP3 EMSY ENO1 ENOPH1 ENOSF1 ENTPD6 EOGT EPHX2 EPSTI1 ERAP1 ERC1 ERCC2 ERCC6L2 ERGIC2 ERH ERI1 ERICH1 ERO1A ESD ESRRA ESYT2 ETFA ETFDH ETFRF1 ETS1 EVA1B EVL EXOC1 EXOC4 EXOG EXOSC4 EXOSC7 EXOSC9 FAHD2A FAIM FAM107B FAM110A FAM111A FAM120B FAM168B FAM204A FAM217B FAM221A FAM228B FAM241A FAM53C FAM76B FANCD2 FAS FASTKD1 FASTKD3 FAU FBXL12 FBXL4 FBXL5 FBXO11 FBXO25 FBXO32 FBXO42 FBXO7 FBXW2 FBXW8 FCER1G FCMR FCRL3 FDPS FECH FEZ2 FGD3 FGGY FH FHL3 FIG4 FIGNL1 FIS1 FKBP5 FOXN2 FRA10AC1 FRS3 FRYL FUBP3 FUT8 FXYD7 FYB1 FYCO1 FYN FYTTD1 FZR1 G3BP1 GAA GADD45G GADD45GIP1 GALM GAR1 GBE1 GCA GDAP2 GDI2 GET3 GGA2 GGCX GGNBP2 GIMAP6 GIPC1 GLG1 GLIPR1 GLMN GLRX GLRX2 GM2A GMIP GMPPB GMPR2 GNAI3 GNAQ GNAS GNB5 GNGT2 GNL3 GNLY GNPNAT1 GNPTAB GOLGA8A GOLGA8B GOLT1B GORAB GPANK1 GPAT4 GPATCH1 GPATCH2 GPATCH2L GPBP1 GPCPD1 GPR155 GPR18 GPR180 GPSM3 GPX7 GRHPR GRK2 GSAP GSDMD GSKIP GSTM2 GSTO1 GTF2A2 GTF2B GTF2H1 GTF2H5 GTF3A GTF3C2 GTF3C6 GTPBP10 GTPBP4 GTPBP8 GUF1 GYPC GZMB GZMH H6PD HACD2 HACD3 HACD4 HACL2 HADH HAGH HAUS1 HAUS2 HAUS5 HBP1 HCLS1 HCST HDAC3 HDAC9 HDDC2 HDHD3 HDHD5 HDIP1 HDLBP HEATR3 HEATR5B HEBP2 HECTD1 HELB HELLS HELZ2 HEMK1 HEMK2 HERC2 HERPUD2 HGS HIC2 HINT1 HIVEP1 HIVEP2 HIVEP3 HLA-DRA HLTF HMBS HMCES HMG20B HMGN1 HMGN4 HMGXB4 HMOX2 HNRNPF HNRNPK HOMEZ HOPX HOXB2 HPCAL1 HPS1 HS1BP3 HSBP1 HSBP1L1 HSD17B11 HSD17B4 HSD17B7 HSF2 HSP90AB1 HSP90B1 HSPA13 HSPA4 HSPA8 HSPBAP1 HTATIP2 HUS1 IARS1 IBTK ICAM3 ID2 IDNK IFI27L1 IFI27L2 IFI44 IFI44L IFITM3 IFNGR1 IFNGR2 IFT57 IFT88 IGHMBP2 IGSF8 IKBIP IKZF1 IKZF5 IL12RB1 IL15RA IL16 IL17RA IL18BP IL1RAP IL32 IL7R IMPACT IMPDH1 IMPDH2 INF2 INO80 INPP4A INPP4B INTS10 INTS11 INTS4 INTS8 IP6K1 IP6K2 IQCB1 IQGAP2 IRAK4 IRF2 IRF3 IRF5 IRF7 ISCA1 ISG20 ISOC2 ITCH ITFG2 ITGA4 ITGB1 ITGB2 ITGB3BP ITGB7 ITM2B ITM2C ITPA ITPR3 IVD IVNS1ABP JADE2 JAGN1 JAK1 JAK2 JAML JARID2 JAZF1 JHY JKAMP JMJD6 JMJD8 JTB KANSL1 KANSL2 KANSL3 KCTD6 KDM1B KDM2A KDM5B KDSR KEAP1 KGD4 KHNYN KIAA0040 KIAA0586 KIAA1586 KICS2 KIF13B KIF16B KIF2A KIF3A KLF12 KLF13 KLHDC4 KLHL12 KLHL18 KLHL24 KLHL7 KLRG1 KMT2E KMT5C KNOP1 KPNA1 KRT10 KTN1 L3MBTL3 LAIR1 LAMTOR4 LAPTM4A LAPTM5 LARP1 LARP4B LAT2 LCLAT1 LCMT1 LCP1 LDB1 LGALS3 LGALS8 LIMS1 LIN52 LIPA LITAF LLGL1 LMAN1 LMF2 LMO4 LNPK LPCAT1 LPIN2 LPP LRPAP1 LRRFIP1 LRRFIP2 LSG1 LSM2 LSM5 LSM6 LSM8 LSP1 LSR LSS LST1 LTA LTAP1 LTB LTN1 LUC7L LUC7L3 LUZP1 LY6E LYAR LYN LYPLAL1 LYRM2 LYRM4 LYSMD4 LYST LYZ LZIC M6PR MAEA MAF1 MAFF MALT1 MAN1A1 MAN1B1 MAN2C1 MANBA MAP2K1 MAP2K3 MAP2K6 MAP3K13 MAP3K8 MAP4K5 MAP9 MAPDA MAPK13 MAPK3 MAPKAP1 MAPRE2 MARF1 MAX MBD4 MBD6 MBIP MBNL1 MBNL2 MBOAT7 MBP MCFD2 MCTP2 MCUB MDC1 MDH1 MDH2 ME2 MED15 MED9 MEF2A MESD METAP1 METAP1D METTL22 METTL26 METTL8 MFSD1 MFSD6 MFSD8 MGAT1 MGAT4A MGME1 MGST3 MIB2 MICAL1 MIEF1 MIER1 MIOS MIS18BP1 MIX23 MKNK1 MKRN1 MLST8 MLX MMD MNAT1 MNDA MOB1B MON1B MOV10 MPG MPHOSPH10 MPHOSPH6 MPP7 MPPE1 MPRIP MPV17 MPZL3 MRE11 MRGBP MRPL11 MRPL18 MRPL21 MRPL24 MRPL3 MRPL32 MRPL35 MRPL36 MRPL39 MRPL40 MRPL43 MRPL48 MRPL51 MRPL52 MRPL55 MRPL58 MRPS10 MRPS16 MRPS18C MRPS2 MRPS22 MRPS26 MRPS5 MRPS7 MRPS9 MRS2 MRTFA MS4A1 MSH2 MSH3 MSRB2 MT1E MTERF4 MTFR1 MTHFD1 MTHFSD MTMR6 MTNAP1 MTPAP MTRF1 MTRFR MTRR MTSS1 MTX1 MX2 MXD4 MXI1 MYCBP2 MYL12A MYO1C MZT2A MZT2B N4BP1 NAAA NADSYN1 NAE1 NAGK NAMPT NAP1L4 NARF NARS1 NASP NAT9 NAXE NBAS NBEAL1 NBN NBPF12 NCALD NCF1 NCF4 NCK1 NCK2 NCOA2 NCOA4 NCOA6 NCOA7 NDE1 NDFIP1 NDUFA12 NDUFAF4 NDUFAF5 NDUFAF8 NDUFB1 NDUFB2 NDUFB7 NDUFC1 NDUFS5 NDUFS6 NDUFV3 NECAB3 NEDD9 NEK4 NEK6 NELFA NELFE NEMF NEMP2 NENF NFE2L2 NFIC NFRKB NGDN NIBAN1 NIN NINJ1 NINJ2 NIPSNAP3A NIT2 NKTR NLE1 NLRC3 NMD3 NME4 NME6 NME7 NMI NMRAL1 NMRK1 NMT2 NNT NOC2L NOD1 NOL10 NOL6 NOL9 NOP10 NOP53 NOPCHAP1 NOSIP NPAT NPTN NQO2 NR4A1 NRBF2 NRDE2 NRF1 NSD2 NSD3 NSRP1 NT5C2 NT5C3B NTAQ1 NTPCR NUB1 NUCB2 NUDC NUDCD2 NUDT1 NUDT14 NUDT15 NUDT18 NUDT2 NUDT21 NUDT7 NUDT9 NUP107 NUP155 NUP42 NUP50 NVL NXPE3 OBI1 OCIAD2 ODC1 ODF2L OPTN ORAI2 ORC4 ORMDL1 ORMDL3 OS9 OSER1 OSGIN2 OSTF1 OTULINL OXNAD1 P2RX4 P2RX7 P3H1 PAAF1 PACC1 PAIP1 PAK1 PAM PAN3 PANK2 PAPOLA PAPSS1 PARK7 PARP11 PARP2 PARP6 PARP8 PARP9 PARVB PATJ PATL2 PAXX PCID2 PCIF1 PCM1 PCMT1 PCSK7 PCYOX1L PDCD2 PDCD5 PDE6B PDE7A PDHX PDK1 PDK2 PDLIM2 PDLIM5 PDPR PDS5A PDSS1 PDXDC1 PDXK PEPD PEX10 PEX16 PFAS PFDN5 PFDN6 PFKL PFKP PGAM1 PGAP2 PGAP6 PGGHG PGM2 PGS1 PHACTR2 PHAF1 PHF11 PHF19 PHF5A PHIP PIAS1 PICALM PIDD1 PIGB PIGC PIGP PIGT PIGU PIK3CG PIK3IP1 PIK3R1 PINX1 PIP4K2A PIP4K2B PITRM1 PJA2 PKIA PKN1 PLAAT3 PLAC8 PLCD1 PLD3 PLEKHB2 PLEKHF1 PLGRKT PMAIP1 PMM1 PMM2 PMPCA PMS1 PNISR PNKP PNRC2 POC5 POFUT3 POGLUT1 POLD2 POLD3 POLE4 POLR1D POLR1F POLR1H POLR2G POLR2I POLR2J POLR2L POLR3A POLR3D POLR3E POM121 POMGNT1 POMP POP4 POP5 PPARA PPAT PPBP PPCDC PPDPF PPFIA1 PPID PPIG PPM1K PPP1R14B PPP1R16A PPP1R16B PPP1R35 PPP1R7 PPP2R5B PPP2R5C PPP4R3B PPP5C PPT1 PPWD1 PRADC1 PRAG1 PRDM15 PRDM2 PRDX3 PRDX6 PRELID1 PRF1 PRIMPOL PRKACB PRKCD PRKCQ PRKCSH PRKD2 PRKD3 PRMT2 PRMT7 PRP4K PRPF18 PRPF19 PRPF38A PRPSAP2 PRR7 PSD4 PSKH1 PSMA3 PSMA4 PSMB4 PSMB5 PSMB8 PSMB9 PSMD12 PSMD13 PSME2 PSME3 PSMF1 PSMG2 PSMG4 PSTPIP2 PTAR1 PTBP2 PTBP3 PTCD3 PTDSS1 PTER PTGER2 PTGER4 PTGR3 PTK2B PTP4A2 PTP4A3 PTPN1 PTPN18 PTPN4 PTPRA PTPRC PTPRE PTPRJ PTPRN2 PTRHD1 PTTG1 PUS3 PUSL1 PWP1 PWP2 QTGAL QTMAN QTRT2 R3HCC1 R3HCC1L R3HDM2 RAB11FIP4 RAB14 RAB1A RAB29 RAB2A RABGAP1L RABGGTA RAC2 RAD1 RAD17 RAD23B RAD51C RAD9A RALB RALGAPB RALGPS2 RAMAC RANBP2 RANGAP1 RANGRF RAP1A RAP1B RAP1GDS1 RARS1 RARS2 RASA3 RASGRP1 RASSF1 RASSF2 RASSF5 RBBP4 RBIS RBL2 RBM19 RBM23 RBM25 RBM26 RBM43 RBMS1 RBPJ RBX1 RC3H2 RCAN3 RCBTB1 RCL1 RCSD1 RDH13 RECQL RER1 RESF1 RFC4 RFXANK RGP1 RGS1 RGS10 RGS2 RHBDD1 RHBDD3 RHOH RHOT2 RIC3 RIMOC1 RIOK1 RIPK1 RIPOR2 RMDN1 RMND1 RMP64 RNASEH2B RNF10 RNF149 RNF185 RNF213 RNF25 RNF34 RNF44 RNF5 RNGTT RNH1 RNPEPL1 ROGDI RP9 RPA1 RPA3 RPAP1 RPAP3 RPE RPIA RPL10A RPL12 RPL14 RPL21 RPL22L1 RPL26L1 RPL29 RPL3 RPL32 RPL41 RPL8 RPLP2 RPN1 RPP30 RPS16 RPS2 RPS27L RPS3A RPS5 RPS6KB2 RPS9 RRM1 RRM2B RRP15 RRP8 RSAD1 RSF1 RSPRY1 RSRC2 RSU1 RTL6 RTN4 RUNX2 RWDD1 S100A6 S100A8 S1PR1 SACM1L SAFB SAMD10 SAMD3 SAMD9 SAMD9L SAMSN1 SAP18 SARAF SASS6 SAT2 SAXO6 SBDS SBF2 SCAMP3 SCAPER SCFD1 SCML4 SCNM1 SDCBP SDCCAG8 SDF2 SDHAF3 SDHB SDR39U1 SEC11C SEC13 SEC14L1 SEC22C SEC23B SEC24C SEC61A1 SEC61G SEH1L SELENOM SELPLG SEM1 SENP1 SEPTIN2 SERINC1 SERINC5 SERPINB1 SERPINB6 SERPINB9 SERTAD3 SESN1 SETD4 SETX SFMBT2 SFPQ SFR1 SFT2D1 SFXN1 SFXN4 SGCB SGF29 SGMS1 SH2D2A SH2D3A SH3BP5 SH3BP5L SH3GLB2 SH3TC1 SH3YL1 SHLD1 SHMT1 SHQ1 SIAH1 SIGIRR SIGMAR1 SIL1 SIN3A SIN3B SINHCAF SIPA1 SIRAL1 SIRAL2 SIRPG SIT1 SKAP1 SKAP2 SKIC3 SKP2 SLA SLAMF7 SLC12A7 SLC17A9 SLC25A12 SLC25A23 SLC25A24 SLC25A25 SLC25A26 SLC25A29 SLC25A37 SLC26A6 SLC2A11 SLC2A3 SLC2A6 SLC30A5 SLC30A6 SLC35A4 SLC35A5 SLC35B3 SLC35B4 SLC35F5 SLC36A1 SLC37A1 SLC38A1 SLC38A9 SLC39A10 SLC39A11 SLC41A3 SLC43A3 SLC67A1 SLC68A1 SLC75A1 SLCO3A1 SLIRP SLX4 SMAD5 SMAGP SMAP2 SMARCA2 SMARCA4 SMARCA5 SMARCAL1 SMC2 SMC5 SMCHD1 SMDT1 SMIM19 SMIM20 SMIM3 SMUG1 SMYD4 SNAP23 SNN SNRK SNRNP200 SNRNP25 SNRNP48 SNRPA1 SNRPB2 SNRPC SNRPG SNW1 SNX1 SNX10 SNX11 SNX13 SNX19 SNX4 SOD2 SP100 SP110 SP140 SP2 SPAG7 SPART SPATA20 SPATC1L SPATS2L SPCS2 SPCS3 SPEF2 SPEN SPI1 SPIN1 SPOCK2 SPPL2A SPRTN SPSB2 SPTBN1 SPTLC1 SPTY2D1 SRA1 SRBD1 SRFBP1 SRGAP2 SRGN SRM SRP14 SRP9 SRPK2 SRRD SRRM1 SRSF4 SS18 SSH1 ST3GAL1 ST3GAL4 ST3GAL5 ST6GAL1 ST7L STAM2 STAMBP STARD3NL STAT2 STAT4 STAU1 STING1 STK10 STK17B STK24 STK38 STK4 STMP1 STN1 STRBP STRIP1 STT3A STX10 STX11 STX4 STYX SUB1 SUCO SUMF1 SUN2 SUPT3H SUPT5H SURF1 SURF4 SUSD1 SUSD3 SVBP SVIL SWAP70 SWI5 SYNE2 SYNGAP1 SYNGR1 SYNGR2 SYNJ2 SYNRG SYTL2 SYTL3 TAB1 TADA2A TAF13 TAF15 TAF1B TAF1C TAF1D TAF3 TAF6 TAF6L TAF8 TAMM41 TANK TAPT1 TARS1 TARS3 TASOR TBC1D1 TBC1D10C TBC1D13 TBC1D14 TBC1D22A TBCA TBCD TBCE TBK1 TC2N TCHP TCIRG1 TDG TDP1 TDP2 TECR TEFM TENT2 TENT5C TEP1 TEPSIN TES TESC TESPA1 TFB1M TFG TFIP11 TFPT TGFBR3 THAP7 THEM4 THEMIS2 THOC3 THUMPD1 THUMPD3 TIFA TIMCC TIMM17A TIMMDC1 TIPARP TLE5 TLR1 TM2D1 TM2D3 TM9SF3 TMBIM1 TMC8 TMED8 TMEM101 TMEM106B TMEM11 TMEM116 TMEM123 TMEM128 TMEM14C TMEM150A TMEM160 TMEM167A TMEM175 TMEM177 TMEM18 TMEM186 TMEM218 TMEM222 TMEM234 TMEM248 TMEM260 TMEM263 TMEM273 TMEM38B TMEM43 TMEM50B TMEM60 TMEM70 TMEM71 TMEM9 TMOD2 TMOD3 TMTC4 TNFAIP8 TNFRSF10A TNFRSF14 TNFSF10 TNPO1 TNPO3 TOB1 TOMM22 TOMM34 TOMM7 TOP1MT TOR1AIP1 TOR1B TOR2A TP53BP1 TP53I11 TP53I13 TP53INP1 TPCN2 TPGS2 TPK1 TPM1 TPP2 TPR TPRA1 TRABD TRAF3IP3 TRAM2 TRAPPC3 TRAPPC6B TRAPPC9 TRAT1 TRDMT1 TRERF1 TRIAP1 TRIB2 TRIB3 TRIM26 TRIM28 TRIM38 TRIM66 TRIM68 TRIP12 TRMT112 TRPM7 TRPT1 TSEN54 TSGA10 TSLIG1 TSLIG2 TSLIG3C TSNARE1 TSPAN14 TSPAN2 TSPAN3 TSPAN32 TSPO TSTD2 TTC12 TTC17 TTC3 TTC32 TTC39B TTC39C TTC5 TTI2 TUBB2A TUBGCP3 TUFM TULP4 TVP23B TXK TXN TXNL1 TXNL4A TXNRD1 TYK2 TYROBP TYW1B TYW3 TZMP1 UBASH3A UBC UBE2B UBE2D3 UBE2R2 UBOX5 UBTF UBXN11 UBXN4 UBXN6 UCK1 UCP2 UFC1 UFSP2 UGP2 UIMC1 ULK3 ULK4 UMAD1 UNC50 UPF3A UPP1 UQCC2 UQCC3 UQCC6 UQCR10 UQCRC2 UQCRFS1 UQCRQ UROD UROS USF3 USO1 USP16 USP20 USP28 USP34 USP53 UTP20 UTP25 UTRN UTS2 UVRAG UVSSA VAMP4 VASP VAV3 VCF1 VNN2 VOPP1 VPS16 VPS26C VPS35L VPS36 VPS53 VRK3 VSIR WARS1 WARS2 WASHC3 WASHC5 WBP2 WBP4 WDR1 WDR11 WDR37 WDR4 WDR46 WDR5 WDR55 WDR59 WDR76 WDR89 WDSUB1 WIPF1 WIPF2 WIPI1 WNK1 WSB1 WTAP XAF1 XBP1 XPC XPNPEP3 XRCC6 XRRA1 YBEY YEATS2 YIPF1 YIPF2 YKT6 YME1L1 YPEL3 YWHAB YWHAZ ZAP70 ZBED11 ZBTB14 ZBTB20 ZBTB25 ZBTB38 ZBTB43 ZBTB48 ZBTB49 ZCCHC10 ZDHHC2 ZDHHC21 ZDHHC4 ZEB1 ZEB2 ZFAND1 ZFP82 ZFP90 ZFYVE16 ZFYVE27 ZMPSTE24 ZMYM1 ZMYND11 ZNF100 ZNF107 ZNF138 ZNF141 ZNF146 ZNF160 ZNF180 ZNF181 ZNF184 ZNF195 ZNF226 ZNF232 ZNF253 ZNF266 ZNF277 ZNF292 ZNF302 ZNF333 ZNF335 ZNF350 ZNF429 ZNF44 ZNF468 ZNF484 ZNF486 ZNF506 ZNF540 ZNF561 ZNF566 ZNF567 ZNF579 ZNF589 ZNF595 ZNF600 ZNF615 ZNF623 ZNF624 ZNF638 ZNF641 ZNF680 ZNF684 ZNF692 ZNF738 ZNF75A ZNF766 ZNF786 ZNF787 ZNF791 ZNF800 ZNF83 ZNF84 ZNF880 ZNF91 ZNG1A ZNG1B ZNHIT3 ZRANB3 ZSCAN21 ZSCAN25 ZSWIM7 ZW10
Column: 41588_2024_2019_MOESM6_ESM.xlsx-Source_Data_1-Unnamed_1

Genes (596): ABCF2 ABCG1 ABHD13 ABHD3 ABHD4 ABLIM1 ABRAXAS2 ACD ACP1 ADAM8 ADCK5 ADISSP ADPRM ADSS2 AGK AGO4 AGPAT1 AHCYL1 AIMP1 AKAP13 AKR1A1 ALG1 ALG6 ALKBH3 ANAPC2 ANKAR ANKRD49 ANP32E AP1B1 AP3B1 AP4E1 APBB1IP AREG ARHGAP12 ARHGEF19 ARHGEF2 ARHGEF3 ARHGEF7 ARID2 ARL4D ASXL1 ATAD1 ATF1 ATF2 ATG5 ATG9A ATOX1 ATP13A2 ATP5MC3 ATP5MK ATPSCKMT B3GNT2 BACH2 BCL3 BCL6 BIRC2 BLZF1 BRD7 BRD8 BRD9 BTN3A3 BUB3 BUD13 C12orf75 C21orf91 C2orf76 CALM3 CAPN12 CARMIL2 CARS2 CBR1 CBX6 CCDC117 CCDC137 CCDC167 CCDC25 CCDC59 CCDC71 CCDC82 CCL28 CCNG2 CCNT1 CD2 CD226 CD247 CD58 CD6 CD81 CDC42EP3 CDCA4 CDK5 CDK5RAP2 CDK6 CDKN2D CEP131 CEP290 CEP97 CHCHD6 CHD1 CHIC2 CIAO2B CINP CITED2 CKAP2 CLASP1 CLMB CLUH CMAS CMTR1 CNIH1 COA3 COA6 COG6 COIL COMMD10 COPG2 COPS9 CORO1B CPPED1 CPSF3 CPSF7 CRADD CROT CTNNB1 CTSH CTU1 CUL4A CUTA CUTC CWC15 CWC27 CWF19L2 CYRIA DCAF12 DCLRE1C DCP1B DCPS DCTN4 DDRGK1 DDX41 DEK DENND10 DERA DGCR6L DHCR7 DLAT DNAJB2 DPM1 DRAM2 DRC9 DYNC1H1 DYRK4 EBAG9 EEA1 EFR3A EHBP1L1 EIF2S2 EIF4E2 EIF4EBP1 EIPR1 ELAC2 ELOF1 EMB EMC2 ENDOV ENO1 EOGT EPHA4 ERAL1 ERCC6L2 ERICH1 ESD ETF1 EVA1B EVI2A EXOSC9 FAHD2B FAM107B FAM13B FAM3C FAM76B FASTKD1 FBXO11 FBXO21 FCHSD1 FCHSD2 FCRL3 FGR FICD FPGS FRA10AC1 FYB1 FYCO1 GADD45GIP1 GAR1 GATA3 GCA GET3 GHITM GIMAP6 GMIP GNAI3 GNGT2 GPATCH2 GPX7 GRAP GRK2 GSTO1 GZMH HACD3 HAUS1 HAUS5 HEBP2 HEMK2 HGS HIVEP1 HLA-DRA HOXB2 HSD17B4 HSF2 HSPA13 HSPA4 ID2 IFT43 IMP4 IMPDH2 INCENP INF2 INO80 INTS10 IQCB1 ISCA1 ITFG1 ITGA4 ITGA5 ITGB1 ITGB7 JAGN1 JAK1 JAML JCHAIN JMJD4 KANSL1 KATNB1 KCTD6 KDM1B KDM5B KIF13B KIF2A KLF10 KLHL12 LARP1 LARP4B LCP1 LDB1 LGALS3BP LLGL1 LMAN1 LPCAT1 LRPAP1 LSM2 LSM6 LSM8 LSR LSS LTN1 LYAR LYST MAD2L2 MAF1 MALSU1 MAP2K6 MAP9 MAPK3 MBD4 MBD6 MBNL2 MED15 METAP1 MFSD8 MGME1 MIEF1 MIEN1 MNDA MOCS2 MPHOSPH10 MRFAP1L1 MRGBP MRPL11 MRPL33 MRPL36 MRPL40 MRPL50 MRPL58 MRPS2 MRPS26 MRPS7 MSRB2 MT1E MTMR6 MTRR MXD4 MXI1 NAMPT NAXE NBPF1 NCK1 NDFIP1 NDUFB7 NDUFC1 NDUFS6 NELFE NEMF NFKBIL1 NIPSNAP3A NMI NMRAL1 NOC2L NOL10 NOL6 NOP10 NSMCE1 NUDT5 NUP88 NXT1 OAS2 ORMDL1 OSBPL9 OSGIN2 OTUD6B OTULINL P3H1 PARP3 PDE6B PDE6D PEPD PEX10 PFKL PGAM1 PGBD2 PGM1 PGM2 PHF5A PHPT1 PIBF1 PIK3R1 PINX1 PIP4P2 PITPNB PITRM1 PJA2 PLAAT3 PLCD1 PLCG2 PLEKHB1 POFUT2 POGLUT1 POLD2 POLR2G POLR2I POLR2L PPBP PPP1R14B PPP1R35 PPP1R7 PPT1 PRAG1 PRCC PRKCB PRKCQ PRMT2IP PRP4K PRPF18 PRPF38A PSMA3 PSMB5 PSMC2 PSMC4 PSME2 PSMG2 PTCD3 PTGER2 PTPN1 PTPRC PTPRCAP PTRHD1 PTTG1 PUM1 R3HCC1 RAB1A RAB2A RAB3GAP1 RAB3GAP2 RAC1 RALGAPB RANGRF RAPGEF1 RARS1 RASGRP1 RBBP4 RBFA RBM18 RBM19 RBM26 RBM38 RBX1 RCBTB2 RCL1 RELT RGS2 RHEB RIOK1 RNF2 RNF25 RNF5 RNPEPL1 RP9 RPA1 RPAP1 RPL8 RRM1 RSPRY1 RTL6 RUNX2 S100A9 SAMD3 SBDS SCP2 SDHB SEC13 SEC23B SEC24D SEL1L SELPLG SERINC1 SERTAD2 SETX SGMS1 SGSH SH2D2A SHFL SHQ1 SIAH1 SIGMAR1 SINHCAF SIRPG SKIC8 SLA SLC25A12 SLC25A4 SLC26A6 SLC2A11 SLC2A6 SLC39A11 SLC39A13 SLC4A2 SLC75A1 SLC9A8 SLIRP SMC5 SMIM20 SMIM3 SMPD4 SNN SNRNP48 SNRPD2 SNTB1 SNW1 SNX2 SPCS2 SPCS3 SPEN SPIDR SPRTN SRA1 SRBD1 SREBF1 SRM SSR1 STK24 STN1 STX10 STX18 SUN2 SUPT3H SWI5 SYNGAP1 SYTL3 TAB1 TAF15 TAF5L TAF6L TAF8 TANGO2 TBK1 TCF12 TDP2 TENT5C TEPSIN TFB1M TFPT THAP3 THOC6 TMED1 TMED8 TMEM123 TMEM128 TMEM131L TMEM14A TMEM150A TMEM160 TMEM186 TMEM208 TMEM209 TMEM222 TMEM260 TMEM38B TMEM50B TMEM60 TMEM71 TMX1 TNFAIP3 TNPO1 TOMM22 TOMM34 TOR1B TOX TPGS2 TPP2 TRAF3IP3 TRAPPC6A TRAPPC6B TRAT1 TRERF1 TRIAP1 TRIB2 TRIM28 TRMT61A TSLIG2 TTC17 TTC5 TUBB2A TUBGCP3 TWF2 TYW1B TZMP1 UBA7 UBE2H UBXN4 UBXN6 UCK1 UCP2 UPP1 UQCRFS1 USO1 USP14 USP19 USP32 UTRN UVRAG VAMP4 VCP VIPAS39 VOPP1 VPS36 WAC WASHC2A WASHC5 WBP4 WDR36 WDR4 WDR46 WDR5 WDR59 WNK1 XPC YIPF2 YKT6 YWHAQ ZBTB38 ZDHHC2 ZFAND1 ZFC3H1 ZMIZ1 ZNF181 ZNF292 ZNF335 ZNF384 ZNF579 ZNF638 ZNF672 ZNF75A ZNF783 ZNF821 ZNG1E ZRANB2
Column: 41588_2024_2019_MOESM7_ESM.xlsx-Source_Data_2-Unnamed_1

Paper: PMC11631754
